Paper: PMC10912164
Gene lists read by software from the paper's tables and supplementary files (Rummagene). Names were converted to human gene symbols, whatever the organism studied; row order is not kept.

Column: Table_1.xlsx-Sheet1-Table_S1_Bioinformatics_analysis_of_gene_expression_between_fibrotic_and_normal_tissue_in_kidney_and_liver_logFC_logarithm_of_fold_change
Genes (44): AKR1B10, ANXA2, APOBEC3G, CCL19, CCL5, CCN1, CD52, CELF2, CLDN11, COL14A1, COL1A1, COL1A2, COL3A1, CTSS, CXCL9, DCN, DKK3, DPT, FRMD6, GABBR1, GBP1, GZMA, HLA-DMA, HLA-DQA1, HLA-DQA2, HLA-DQB1, IFI16, IGSF6, IL7R, LUM, LYZ, MGP, NAP1L1, PDK4, PHLDA1, PTPRC, RETREG1, RNASE6, SRPX, STAT1, THBS2, TNFAIP8, TRIM22, UBD
